Paper: PMC10316635 (part 2 of 6)
Gene lists read by software from the paper's tables and supplementary files (Rummagene). Names were converted to human gene symbols, whatever the organism studied; row order is not kept.

Column: 12885_2023_11095_MOESM6_ESM.xlsx-genes_OS_groups_loss-Gene_1
Caption: Supplementary Material 6
Genes (1793): PARD6G, POLRMT, CHRNB4, TPT1, CFI, ADAM10, ADH7, DNAJC15, SOD3, RAMAC, HERC3, VPS39, FURIN, COLGALT1, CD320, FGB, GUF1, MRO, LMAN1L, HMG20A, ZNF557, MATK, GYPA, CHRM5, FOXO1, STPG2, MAU2, CKMT1B, NTRK3, TMEM156, NFATC1, ADAMTS7, DNM2, ESD, CXXC4, PRSS48, AEN, MYO16, ADAMTSL3, TDRD3, ABHD17A, HADH, MEF2B, PLVAP, C15orf40, SLC15A1, SOCS6, BRME1, NBEA, MAP1S, B4GALT6, HCN4, ALDH1A3, SNX1, LMO7, MYO1E, YJEFN3, DSG4, NDFIP2, EDNRB, EHD4, MAP2K2, TLR1, MYZAP, DISP2, RFX1, HDDC3, AKAP13, ERCC5, LRBA, CC2D1A, SHFL, GET3, MAP9, EEF1AKMT1, ACER1, ACTL9, REXO1, ENPEP, SIAH3, DKK2, OTUD4, YJU2, MFGE8, TP53BP1, DIRAS1, RTF1, SERINC4, CLCN3, NACC1, RXFP1, SMARCAD1, RGL3, HERC1, SPC24, RPL34, RNF6, CLDN24, MTFMT, MRPS31, EVI5L, ABRAXAS1, FREM3, AKAP8L, GPALPP1, ZSCAN30, APC2, TMED1, HAPLN4, TMEM266, RAB11B, C9orf85, TMEM184C, ADH4, IDH3A, ZNF136, ZNF710, SMAD9, COPS2, PLAC8, VEGFC, SMIM2, DIPK1C, CTIF, RFXANK, F2RL3, PGPEP1L, HSD17B11, GDPGP1, RPL21, ACAN, BMP3, SLTM, BMPR1B, TRAPPC8, SPRY2, GJB2, CARM1, HYPK, PAPSS1, ZIC2, PRIMPOL, LACTB, C19orf53, FBXO8, ANAPC10, KXD1, SMIM21, SV2B, TYRO3, COQ2, UBR1, BORCS8, PRR20C, GYPB, CASP3, SLC25A41, HPGDS, ELOVL6, BDH2, TSLIG3B, PLIN3, FXN, PYURF, KLHL25, LPAR2, TLN2, PLIN1, ARRDC4, CCNA1, MTTP, KLKB1, HMG20B, SUGP2, SPPL2A, MBD3L2, KLF5, MEDAG, TBC1D21, MGA, ISYNA1, SUCLA2, CCDC122, CCNDBP1, DUOX2, KNL1, CCDC32, GTF2F2, NR2E3, MRPL34, ITGBL1, PABIR1, CERS3, CNN2, MFAP3L, STK24, OXGR1, CATSPERD, CYB5A, RUBCNL, MTUS2, CDH7, EPOR, ADH1C, TMC3, PTTG2, RPL9, MYDGF, DACH1, LINGO1, PLPPR2, RPLP1, OLFM4, ZNG1E, BTBD2, OR7A5, PRR20B, GPR180, UFSP2, CAMK2D, SPTBN5, PDE4C, SERP2, SLC25A30, ARIH1, COPS4, WDR83, GANC, AZU1, RAX2, SPG21, SAP30, SLITRK6, NUFIP1, CIMAP1D, ATP8A1, VPS13C, ADGRE2, TMCO5A, TGM7, TNFSF11, ZNF846, TTC23, CRTC3, PCDH17, ANP32A, CFAP97, HPSE, ADH1A, LYSMD4, SLC9B1, SHF, MYO5C, ANGPTL8, DSC2, SAMD1, POLG, MED28, RGCC, CFAP95, FUT3, ZNF823, SPATS1, LSM6, SMARCA5, CCDC102B, PGBD4, INO80, IER2, BIVM-ERCC5, RHOV, SMIM24, GABRG1, GALNT7, CALR3, ADH1B, STRA6, ELAVL3, SNRPA1, PRR36, DCAF16, PEX11A, BNIP2, KNSTRN, C15orf61, MLNR, CYSLTR2, LIPG, CGNL1, RPL36, ZBTB7C, KCTD4, GOLGA6B, CENPU, PLIN5, SHC2, ENTREP1, EMCN, UBA52, ADH5, PIGB, ZNF560, FBN1, NDUFS7, MAB21L2, OR10H4, ARPP19, LARP7, MYEF2, ZCCHC4, POU4F2, KIAA1328, ADAT3, CYP19A1, ZNF24, EDC3, TGM5, MEPE, COL5A3, UBL7, DUOX1, ATP8A2, XPO4, KLHL14, ARK2N, STOML3, RFC1, SUGP1, CEP44, KL, MICU2, SUPT20H, CCDC33, SLITRK5, CPAMD8, CPEB1, NPY5R, SLAIN1, FAM174C, ST8SIA5, RAB8A, GLRB, GOLGA8A, PDIA3, LRRK1, NAF1, PLEKHJ1, MINDY2, DAPK2, SYCE2, SERPINB13, GPAT3, TGFBR3L, SEL1L3, DUOXA1, COMMD6, CDC34, GPC5, TM9SF2, ADH6, RHCG, MRPL57, ISLR, GOLGA6L10, YIPF2, GTF2F1, HNRNPDL, TNFSF14, ARID3B, TLL1, SPG11, ZNF57, ATP5F1D, STX10, C19orf25, TRIP10, ZNF280D, ZNF44, ANK2, TBCK, LINGO3, TRIM2, CSNK1G1, OR4F6, KBTBD6, ZNF558, IGDCC3, CYP4F11, ZNF799, GOLGA6D, SLC25A4, RRH, SSBP4, AVEN, DTNA, GJA3, GRXCR1, NCLN, CISD2, PRDX2, SNUPN, HACD3, SQOR, TLE6, FAM114A1, SPP1, ANKRD37, B3GLCT, MIDN, HMGB2, ALDH1A2, RASGEF1B, TMOD2, BEND4, MESP2, SORBS2, DOT1L, TXNL4A, MAP2K5, PLEKHO2, TBC1D19, PPARGC1A, HNRNPK, FEM1B, ZNF491, SMARCA4, ITM2B, EPS15L1, SPATA13, DCHS2, OLFM2, RAP2A, CERS4, IZUMO4, BCL2A1, SEMA7A, KLF16, NPTN, LCP1, LIPC, PSTPIP2, RCBTB2, ADAM29, KLHL8, KBTBD13, MBD3, CTDP1, THAP9, ZNF844, STXBP2, ALPK3, STARD13, CHAF1A, TMEM205, NEK3, IL15, VPS4B, ADGRE3, SHISA2, KCTD8, CLPX, EEF2, HS6ST3, CD276, GJD2, CDIN1, CCDC9B, TLE3, ZNF396, TBC1D2B, RTTN, ARPIN-AP3S2, AGBL1, TLNRD1, APBA1, FBXW9, CDKN2AIP, RASL12, NMRK2, CIMAP1C, MYO1F, NWD2, GABRA4, SCD5, CCDC178, PDHA2, DGKH, FBXO15, TNPO2, HACL2, R3HDM4, FGF22, RNF111, AP3D1, CENPE, UNC13A, BLOC1S6, SLC7A1, ASF1B, PIAS2, TGDS, TIMM29, OAZ1, ADNP2, HSH2D, RB1, IER3IP1, KCNG2, COG6, CFAP96, LDLR, PALM3, DIAPH3, KANK3, HCN2, MCOLN1, PARP16, ADAMTS17, TRAM1L1, DDX60L, RPS15, TPM1, MBD1, WDR73, GOLGA6L4, ZNF333, PPIB, DHX15, NEIL1, PLPP2, OR1M1, TRIM60, GAB1, ALOX5AP, PDX1, LONP1, PIK3C3, PIERCE2, ZNF878, OR7A10, CORIN, SLC14A2, TRPM3, ECSIT, IL16, GPR12, SLC27A2, TTR, NDST4, IL27RA, COMP, LIN54, FAT1, MYCBP2, SAFB2, CYP2U1, SLC25A42, RPL17, FAM219B, PDLIM5, FRMD5, SPATA18, TPGS2, PHOX2B, TPP2, DNAJA4, MBD3L3, ZIC5, SIN3B, ANGPTL4, ARSJ, PALLD, COG3, CTSO, MPND, GZMM, UTP14C, DAND5, MND1, GNPDA2, FBN3, AQR, IGF1R, CEP152, THOP1, ZNF562, RBPJ, GNA11, SCAPER, CYP4F22, SLC51B, GCNT3, USE1, EIF3J, ZSCAN29, CRLF1, ATP10D, TBXA2R, ZNF827, OR7C2, RFC3, HEXA, CLEC17A, OBI1, USPL1, MLLT1, VWA8, UQCR11, ACAA2, RBPMS2, AADAT, FSD2, TRIML2, ZNF397, CYP1A1, CEMIP2, LRP2BP, KCNRG, FANCI, TMEM87A, TARS3, HPF1, TMEM154, SNAP23, PLA2G12A, GABRB1, DSC3, NAP1L5, REX1BD, ACTC1, RETN, LEO1, MESP1, PEAK3, SPCS3, MAP1A, PIP5K1C, PIAS1, ENPP6, UPF1, FHOD3, LRRC57, NEO1, IMP3, ZNF20, GNA15, BABAM1, RCBTB1, ANAPC4, CTSH, PIGBOS1, VMAC, COX5A, BSG, PDLIM3, GMIP, PTAR1, ACSL1, CAPS, FOXD4L5, LNX2, SPESP1, SKA3, ODAD3, POLR1D, KIF27, ME2, TEX9, TCF12, AKAP8, CLEC4M, GNG14, GIMD1, ACP5, CYP4F12, AGA, MISP, TM6SF1, ZNF653, OR7G1, PRTG, UFM1, CIB1, SLC34A2, PPM1K, SPINT1, PRKACG, EPSTI1, UGT8, CLPP, DENND4A, MAST1, ZNF774, NDUFA13, COMMD8, MBP, FMN1, TLE5, GADD45GIP1, MISP3, IDH2, HOOK2, KLF2, TUBB4A, RMI1, CDH2, LOXL1, BTBD1, PSMA4, PITX2, C19orf44, SERPINB2, PSTPIP1, SLC10A7, SH2D7, KLF9, GJB6, INAFM2, DMXL2, ADGRE1, C19orf38, RAPGEF2, KATNBL1, DSC1, MAP2K7, PPCDC, NUP58, PLCB2, ADGRL1, SNX22, OR7D2, TNFSF13B, TIGD2, SKOR1, NOL4, CYP1A2, RPS28, SYNM, CFAP161, FOXD4L3, TKTL2, SKOR2, RSL24D1, TMEM161A, COX7B2, CNMD, ZNG1F, MBNL2, SLC10A6, DNMT1, TMEM192, ARHGAP24, UCHL3, CLN6, KLF3, MIER2, ZNF709, RTBDN, TSPAN16, PRC1, SYDE1, MRPS18C, SERPINB10, CBY2, FHDC1, CILP, SBNO2, NALCN, CSNK1A1L, SPRED1, ZNF563, LTK, LPCAT4, NUDT15, TCF3, KLB, AMER2, DSG2, TRAPPC11, MVB12A, RAP1GDS1, CLK3, TNFRSF19, ING2, PLA2G4F, PPIP5K1, MYO9A, SLITRK1, RAB8B, TRPC4, ZNF554, PCCA, PCSK6, POGLUT2, MEGF11, JMJD7-PLA2G4B, WWC2, RWDD4, DHRS12, PIF1, MTIF3, MKNK2, SLC27A1, MAN2A2, SAXO2, PAQR5, FLT1, SNX25, DZIP1, CRTC1, HNRNPD, PEAK1, DCLK1, KLHL2, ARK2C, GUCY1B1, FAH, PCP2, TBC1D4, PCDH8, INTS12, RCCD1, AKAP11, N4BP2L1, ITPKA, ETNPPL, GNG7, IPO5, FREM2, COL25A1, TM6SF2, DUOXA2, ABHD13, ZNF106, TMEM202, NPY2R, RBM46, PLA2G4B, ATP8B3, PABPC3, CCDC70, RNF175, NRG4, TIMM21, DENND1C, GASK1B, RELL1, SERF2, PRTN3, CILP2, DNAJC17, MARCHF1, TMA16, NDUFA11, SAFB, ZNF564, CCDC159, UBL3, VPS33B, CFAP53, GDF1, PRSS57, MAPK6, MAB21L1, GSTCD, KATNAL1, OR7A17, NXNL1, ZC3H13, PSPN, RAD23A, FAM81A, SLC24A5, WDR76, GPR108, DTWD1, UBAP1L, HOMER2, RBFA, INSR, ZFAND5, OIP5, NEK5, SLC28A1, KLF12, PRKG2, PDGFC, ELL3, ZNF426, ISG20, NGRN, DPH6, LRRC25, ARPIN, EIF4E, PML, AMH, SMAD1, VAV1, MAPDA, DCTD, ZNF609, KCTD12, SMAD7, ZNF407, GDF15, HNRNPA1L2, PRR20E, SERPINB5, PGM2, PRKCSH, SLC14A1, BEST2, MANBA, SGTA, APBA3, TMEM131L, ZNF177, MAN2B1, XAB2, NWD1, ACSBG1, ABCA7, PCDH7, TMPRSS9, TRIR, DNAJB14, PTPRS, LACC1, WDFY2, CHST14, MCTP2, TRIM13, TPM4, RPS27L, SENP8, ZNF559, KPNA3, TEX30, ABHD8, SF3A2, ZNF625, C2CD4A, TRMT10A, DNASE2, MYO5A, PCDH9, SMAD3, WDR18, TIMM44, RIT2, OR10H3, LRRC28, OR10H5, LMNB2, CD226, SH2D3A, SERTM1, MEX3D, TEKTL1, STOX2, SPRYD7, AP3B2, FBXO22, KANK2, WDFY3, SELENOS, KDSR, CBR4, EDNRA, PGPEP1, FBXW7, DCAF15, RASGRP1, SMAD2, NEDD4, MYO9B, CDX2, SMIM20, ARHGAP45, PPID, C4orf17, ULK3, C1QTNF9B, CIB2, LDHAL6B, ANKRD24, CREB3L3, ALG5, ZFYVE19, ARHGEF18, POMP, CYP4V2, FOXB1, FAM216B, EPG5, ZNRF4, USHBP1, RASL11A, BNC1, GAREM1, USP3, C18orf63, ZNF770, SCAMP2, GRAMD2A, GADD45B, ZNF442, OCEL1, GCHFR, TDO2, PHF11, IFT88, SWSAP1, ANXA2, FARSA, CIB3, MEF2A, OR2Z1, RDH8, PIGY, CTDSPL2, PEX11G, ZNF69, CXXC1, TSSK6, SLCO3A1, PRKACA, DDIT4L, SHISA3, CTXN1, HHIP, UNC5C, DUS3L, OSTC, CYP4F8, RBM26, TUBA3C, STARD5, TMEM259, C2CD4B, SH3GL3, NHLRC3, SORD, EBPL, TRMT1, CPLX3, LRAT, THSD1, S1PR4, ZNF236, GOLGA8B, COMMD4, CNDP1, GPC6, DAPP1, MBD3L4, NANOS3, B2M, LAP3, ZNF77, EPB42, PCDH20, SLC39A6, SPARCL1, ATOSA, FSTL5, CCDC169, EIF3G, CFAP299, ATP9B, USP12, FSD1, KIF7, ISL2, HERC6, SPOCK3, MCEMP1, HELQ, MTMR6, TTBK2, ZNF559-ZNF177, QTRT1, MTRF1, GRID2, SCEL, MTNR1A, SLC10A2, FOXD4L4, DAOA, ZNF556, MADCAM1, SERPINB12, ADGRA3, SLC12A1, SPATA4, DAZAP1, CAPN3, PGM5, CEMIP, SCG3, ACOD1, RNF17, SH3RF1, UHRF1, KIF23, POLR2M, NFIC, GALK2, ONECUT1, CDH19, OR7G2, CPB2, MNS1, SOX21, PYGO1, SLC25A23, ZNF443, UBE2D3, GNB5, SERPINB7, GTF2A2, CD209, ZMYM5, SCAMP4, CHRNA3, DUT, NCAN, MARCHF2, NFKB1, ZNF699, OR1I1, DSPP, AFG2B, GOLGA6A, PBX4, MFAP1, JUND, PLPPR3, INPP4B, CCDC169-SOHLH2, VPS18, C1QTNF9, ARFIP1, TLR3, CACTIN, CELF4, HDGFL2, RASAL3, RPS17, CLDN10, MAN2C1, NUSAP1, PRR20D, SEC11A, PPAN, SETBP1, ZNF627, DPP9, AP1AR, HDHD2, DOCK6, DET1, FES, MRPL54, RFX7, TRIM61, PALM, PKM, RORA, JUNB, SALL3, ZNF700, DAPK3, KLHL1, LSM7, INO80C, ALKBH7, GALNTL6, GTPBP3, TENM3, ATP7B, ELOA2, REEP6, DCAF4L1, FGF14, GLDN, DIS3, CELF5, DOK6, FAM174B, PRR22, ASB7, CRABP1, DNAJC3, BCL2, COPE, KLHL5, ATP12A, FRY, NOTCH3, PNPLA6, MEX3B, GLCE, RAB11A, PARP6, NEK1, RNF125, CSNK1G2, NOP10, F11, SLC39A8, ZNF516, TSHZ1, GAR1, EGF, ANGPTL6, ADAMTS10, TRPM7, CHAC1, ADPGK, ZSWIM4, PRMT9, SEMA4B, NPNT, SHC4, ICE2, SYT4, CLDN22, NFIX, HSD17B13, FARP1, SKA1, TMED3, DMP1, BRD4, ASIC5, MICOS13, WIZ, CAMSAP3, REC114, DSG1, C9orf57, HSD11B1L, SMIM7, SERPINB4, GUCY1A1, NCAPG, SLC30A9, SPMAP2, ACSBG2, FUT5, C4orf46, RASGRF1, ZNF441, EFNA2, TJP3, MOB3A, SGCG, ONECUT3, ANO8, SPMIP2, CHERP, PPP1R14D, TMEM38A, SEMA6B, PSPC1, JMJD7, CD70, CKAP2, GCOM1, FBXL12, TMEM33, FNIP2, PTPN13, ATCAY, KDM4B, DCT, MOCOS, ENOX1, DDA1, NPY1R, BIVM, GCDH, FAM32A, CCDC110, CDS1, LGI2, RPL17-C18orf32, NALF1, TMEM62, LDB2, SECISBP2L, MCUB, INSYN1, TIMM13, ZNF414, LIG4, FRG1, POSTN, ADAMTSL5, HAUS8, BRCA2, FHIP1A, SEC31A, CLN5, ELL, KISS1R, CHD2, ZNF358, ANTXR2, WDR19, NUDT9, CALML4, DDX49, APH1B, ARNT2, MZT1, DOHH, ZNF121, PPA2, SIN3A, ETFDH, ASB5, SLC35E1, IBSP, WDR83OS, LCORL, TIPE3, IL17D, RAD51, MESD, PARP4, CYP11A1, TMX3, RNASEH2B, ISLR2, MED26, N4BP2L2, ANKRD34C, KLHL26, GDA, ZBTB7A, LYSMD2, NIBAN3, ANPEP, RXFP2, TNFSF9, TACR3, GRIA2, SERPINB3, MEX3C, SLC46A3, SAXO5, TMEM144, NKX6-1, MSMO1, ZNF555, AFF1, HAPLN3, MEIS2, HAUS2, H2AZ1, CNDP2, ZMYM2, NEIL3, TRIML1, HOMER3, POLR2E, EID1, CASP6, RMDN3, ZNF763, HAND2, ANKDD1A, TLR2, TICAM1, QDPR, KLF1, ZNF490, CSPG4, FGG, CHSY1, ZNF791, NAA16, CATSPER2, C4orf51, RYR3, OR4F15, GKAP1, SUGT1, HSBP1L1, PLA2G4D, ELOF1, UBL5, IRF2, SH3D19, DDX60, FEM1A, GATM, SEMA6D, OR7G3, SH3GL1, TRIP4, DSG3, RAB3D, ARHGEF38, PIN1, TIFA, HSPH1, YIPF7, METTL21C, SKIC8, STK11, LRRC63, CCPG1, NDUFAF1, TLR10, GAMT, OAZ2, FCER2, LHFPL6, SEPSECS, PIAS4, CLYBL, SLC12A6, ALPK1, HAUS1, SACS, ARRDC5, PIBF1, GOLGA6L9, ARGLU1, SERPINB8, IGDCC4, ALG11, CCNB2, KBTBD7, HDGFL3, CBARP, MINAR1, RPRD1A, FKBP8, MMAA, ZNF561, SLC66A2, MRPL46, ZNF317, MBD3L1, DSEL, TSPAN3, ZNF440, ZNF592, MYO5B, ASXL3, ARID3A, CHRNA5, COXFA4L3, SEC24B, PAN3, LPAR6, HERC5, UBE2Q2, GOLGA6C, CDAN1, BCL2L10, DYM, VPS36, MAMDC2, WDR17, QNG1, OR10H2, MED4, MEP1B, PCSK4, ELF1, SGMS2, TSPAN5, NOX5, FUT6, SCRG1, CPAP, FCHO1, WASF3, UBXN6, ABHD17B, TRAPPC5, EFNB2, DCUN1D4, CELF6, LCMT2, RPUSD2, HMSD, PPP3CA, PRDM8, FAM241A, FAM124A, TICRR, EXD1, STAP2, CTXN2, ABCE1, TSC22D1, BLM, TMOD3, PLK5, GALR1, SLC28A2, LRIT3, FLT3, CPE, NRTN, SPART, EFL1, PLA2G4E, GPRIN3, CA12, PRMT2IP, ABCC4, LAMTOR3, DPP8, TUBGCP4, PRAM1, ELP2, ATP5F1A, SCAMP5, C19orf67, ARL11, TMEM150C, CYP4F2, SAP18, CLRN2, ELAVL1, SLC1A6, SLC25A15, BANK1, DLEU7, FZR1, GYPE, CERS1, HYKK, PDE8A, P2RY11, FSTL3, RNF113B, RANBP3, MBD3L5, ABCG2, FAM227B, UNC45A, NETO1, BORA, SOHLH2, CALR, FAM184B, ZNF266, DCC, ETFA, GIPC3, RPAP1, TIPE1, PGLS, RNASEH2A, CCL25, BAHD1, SFRP2, KHSRP, PPAN-P2RY11, ZNF433, OR7C1, PGCKA1, TMEM221, STRC, SIRT6, STIM2, ZAR1L, HDC, GABPB1, PET100, PRR20A, ELANE, EMC7, ARMC6, NMB, EMC4, OR7E24, CSK, FOXD4L6, URAD, MPI, GPX4, GABRA2, ZFAND6, IVD, KATNAL2, NR2C2AP, TMTC4, GLRA3, ZFP42, FGF7, MUC16, TEX26, TPGS1, MED16, C18orf32, SNX33, WBP4, IQCN, MAPK4, NUTM1, ZNF439, CKMT1A, ITGA11, C18orf21, GSX1, AQP9, LEF1, GOLM2, GGACT, CRYL1, MRI1, SHD, ST8SIA2, INTS6, GPM6A, GATB, PLIN4, LINS1, GATAD2A, AP4E1, PDCD7, DLL4, FGF9, LYL1, TPTE2, PI4K2B, SLC25A52, LIAS, ANXA10, PROSER1, SLC30A4, AP1M1, LRRC66, OR10H1, LOXHD1, RCN2, WDR93, BORCS8-MEF2B, SLC9B2, SPPL2B, MFSD12, FAM13A, BBS4, SMC5, ZSCAN2, LRG1, APELA, ZDHHC20, LSM4, SETDB2, FNDC3A, PLRG1, GALNT1, CLEC4G, TIGD4, HELT, TBC1D1, SIGLEC15, INTS14, AIMP1, USP8, RPP25, PCLAF, RLBP1, OR7D4, TJP2, RPS3A, EBI3, C2CD4C, CASP14, MTHFS, GTF3A, TET2, ANKLE1, FAM149A, CRB3, ZGRF1, SLC39A3, SGCB, AP3S2, MRPS11, GRIN3B, STARD9, PKD2, CFD, USP50, TMEM252, SERPINE3, MIPEP, TEKTIP1, WHAMM, TLR6, MPHOSPH8, SETDB2-PHF11, METAP1, NR2F6, HPGD, MAPKBP1, ZFR2, HMGB1, SERPINB11, PGLYRP2, BST2, DHPS, TM2D3, PIP5K1B, NDUFA7, CACNA1A, EXOSC8, TERB2, CDK8, ATOH1, ABHD17C, PDS5B, PHGR1, FBXL22, IQCH, RLN3, ENOPH1, PODNL1, NR2F2, PTPN9, CIRBP, CCKAR, PTBP1, PATL2, IQGAP1, CIAO2A, TRIM69, CAB39L, STOML1, LRTM3, TTC29, PTGR3, WDR72, EPHX3, USP38, C15orf62, CCDC149, C4orf36, TLE2, TMIGD2, UGGT2, RFX2, DNAAF4, CDADC1, CNN1, MORF4L1, LRRC8E, ST20-MTHFS, AAGAB, CYP4F3, C3, FBXL3, YJU2B, RNF126, RFXAP, LRCH1, NEUROG2, FGF5, RGMA, ABHD2, RAB27A, CORO2B, SLC24A1, HTR2A, JSRP1, SMAD4, IREB2, HNRNPM, ELAC1, MAPRE2, RNF138, FGA, LATS2, CHP1, UNC13C, SNAPC2, CBLN2, MAPK10, POU4F1, ERICH6B, ATP8B4

Column: 12885_2023_11095_MOESM6_ESM.xlsx-genes_OS_groups_loss-Gene_2
Caption: Supplementary Material 6
Genes (1129): CDC26, CHRNE, WNK2, NTRK2, KLHL9, ABCA2, PANO1, TMEM107, SMC5, MRGPRG, CDK20, TMPRSS9, FAM216B, ZNF559, MADCAM1, TOR1A, GOLGA1, TTC16, RASD1, EXOSC2, LCN1, GDA, GRIN3A, AGPAT3, PAXX, KIAA0753, C11orf21, NCBP1, TMEM259, ENTREP1, COQ4, IFNA14, TMEM210, UAP1L1, SPOUT1, LDHAL6A, SNAPC4, ARID3A, PDXK, BRSK2, PHRF1, LMX1B, GTF3C5, GUCY2D, COPS3, LGALS9B, RNF183, NUTM2F, ZNF79, GOLM1, HABP4, MUC6, CAMSAP1, GTF2H1, DRD4, TRAF2, NXNL2, RAPGEFL1, HS3ST3B1, OR3A1, OR7G3, SHOC1, GLP2R, FGF11, MED22, ENO3, ZNF510, ZBTB4, INIP, C1QBP, SPATA22, NAIF1, GRIN1, MINDY2, SERPINF1, ROR2, LRRC75A, MUSK, MAMDC4, ZNF77, SLC34A3, STX17, OAZ1, IFNW1, KIF1C, SMIM24, WDR18, ART1, PELP1, SCT, PLSCR3, IER5L, SYK, TLE6, TSPAN4, GBGT1, C9orf85, IFNA17, OLFM1, OBP2A, FAM120AOS, MYO1E, P2RX1, TAX1BP3, FBXW5, NCR3LG1, HSPA5, ELAC2, RNF224, UEVLD, CSTB, SHB, MRPL41, TNNT3, IFNA6, LDHA, SAAL1, EMC6, ZNF554, THRA, ZNF555, IFNA7, MRGPRX3, CFAP77, MIGA2, FRRS1L, TJP2, YJU2, TSR1, TEKTIP1, RPL26, CENPV, GEMIN4, MIER2, PKP3, SCARF1, MAPK7, ZFP3, SPNS3, TNFSF12-TNFSF13, MUC2, KIAA1958, PAFAH1B1, LRRC3C, NUP188, MBD3, MOB3A, NSMF, CDK9, HDGFL2, TMOD1, ERCC6L2, PABIR1, CCNB2, CSF3, PKN3, CACTIN, SPPL2B, DPP9, ABHD17B, ORMDL3, TOM1L2, CACFD1, AIF1L, RNF111, TMEM256, RABL6, MPDU1, HPS5, SIRT3, TRPV3, RNF208, CYLC2, LPAR1, MYH4, NUP98, OR1E2, GFI1B, RNF112, CALCA, DNAJC25-GNG10, FKBP15, TRPM3, TM4SF5, PTPA, P2RX5, CDRT4, SVIP, LMNTD2, GALNT12, ADAMTSL5, GNA15, DVL2, ODF4, OR7D4, CD81, MAN1B1, ANGPTL2, SH2D3C, POSTN, ANP32B, CYB5D2, UBE2G1, MTAP, CCDC183, ZNF18, OR13C5, DEAF1, TSPAN32, TSSC4, MED9, TMEM86A, ARRDC1, TDRD7, IFITM10, ASCL2, MYH3, HIC1, TRMO, DRG2, DNAH2, FZR1, STPG3, TRAPPC10, ZNF782, STXBP1, SLITRK6, PRPF8, DIRAS1, BET1L, SLC31A1, SHC3, CDKN2A, SMAD9, PSMD13, MBNL2, CXCL16, GADD45G, ZFAND5, SHD, FAM120A, PTGR1, ATPAF2, RCVRN, SMYD4, TEKT1, CRAT, KRABD2, FKTN, CETN3, EPB41L4B, RNF167, SHC2, C17orf100, PTBP3, SLC47A1, DPM2, PITPNM3, SPMAP2, SCAMP4, UBAC1, TTC19, EIF5A, CACNA1B, ALOX15, WDR81, PNPLA7, AP2A2, OXGR1, SERPINF2, ALDOB, LCN2, VPS53, SPTY2D1, SPIN1, SPDYE4, ANKRD24, ANO5, ERP44, MRPL54, ENTR1, GABBR2, FANCF, GLTPD2, STK11, EDF1, STK24, CLDN7, HS3ST3A1, OTOG, PEAK3, CHID1, TRUB2, EPN2, PLD6, E2F8, SPATA31C1, XAF1, DDX31, ALKBH5, HASPIN, SSNA1, SMC2, KCNQ1, SPACA9, PGAP4, SUPT20H, DPH7, CYB5D1, CTNS, OR2K2, IRF7, ABR, SOX15, HSD17B3, INPP5E, RNF113B, PNPLA2, DAPK3, RALGPS1, CFAP95, ENG, SPAG7, WDR31, CYP2R1, LCN6, TMEM203, ARHGEF15, SEC16A, CIRBP, ZMYND19, FAM78A, AKAP10, FSD1, TBC1D28, MATK, KRTAP5-6, B9D1, CCDC144A, TNFRSF13B, VAV2, MSL1, TRARG1, ENTPD2, RABEP1, PALM2AKAP2, SPEM1, CDC34, TSG101, GNA11, PIRT, KRTAP5-2, MIEF2, PLEKHA7, TEX10, AJM1, AK1, MAP2K2, ALDH3A2, TRIM16, PIDD1, C9orf57, SCAI, CSNK1A1L, GZMM, ELANE, ZNF883, GAPVD1, LCN9, SREBF1, CCDC180, NXN, MRPS2, UBXN6, C17orf107, TXNDC17, CAMKK1, MYMK, RRP1, MEX3D, GPR107, PTRH1, KCNJ11, RPAIN, TOLLIP, TJP3, SLC16A11, IFNB1, TOR1B, KLF16, SLC35D2, DBX1, SPTAN1, ZZEF1, PALM, SBNO2, ZMYND15, PRKACG, EVPLL, PRRX2, BORCS6, GAMT, OR1E1, ACTL7B, PHF2, CALCB, RASSF7, CRK, SUSD1, ZNF195, ELP5, FANCC, MOB2, RPL35, S1PR3, NEURL4, NPDC1, MUC5AC, PITPNA, SENP3, ALOX12B, NCOR1, SMCR8, NIPSNAP3B, TMEM95, CSNK1G2, CARD19, NANS, BAAT, GSG1L2, LRRC56, ADAT3, MRGPRX4, IGF2, NUP214, RPS15, C19orf25, OR1M1, PMPCA, YBX2, IFNA8, MYH10, CBARP, IFNE, FSD1L, SLC39A3, DIPK1B, GSDMB, SLC47A2, SEC61B, LGALS9C, ARPC5L, SURF2, PIGL, GGT6, DOLPP1, INVS, ZNF317, ST6GALNAC6, TALDO1, TMEM245, TRPC4, SLTM, NR6A1, GPSM1, SLC31A2, LMNB2, SH3GLB2, TMEM220, MSANTD3, ZDHHC13, PLEKHJ1, OR7D2, FRMPD1, PLPP2, CSRP3, REXO1, FGD3, SLC25A11, TSC1, ONECUT3, NCS1, CLUH, MYH13, PIMREG, NFIL3, PFN1, ASGR2, MED16, CFAP52, SARDH, BSPRY, MYOD1, MNT, MYH2, ZBTB7A, GRHPR, DYNC2I2, RALGDS, OR7E24, HDHD3, KISS1R, WRAP53, AK8, ASB6, NIPSNAP3A, ALDH3A1, PLIN5, SGSM2, USP22, KYAT1, INPP5K, DZIP1, SMTNL2, FIBCD1, OR3A2, NACC2, TSTD2, HMCN2, AZU1, ATP8B3, OR7G2, TBC1D13, COX10, NELFB, POLR1E, RAI1, MRPL50, USP20, ALOX12, RPA1, TMEM88, ZDHHC12, ENTPD8, LDHC, BCL6B, PRPSAP2, FBP1, PER1, TBXA2R, CEMIP2, ZBTB5, USP6, ITGAE, ZFP37, GRIN3B, TCF3, CEND1, SHBG, PLIN4, MRGPRE, NINJ1, TLE5, PIAS4, FCN2, SETX, ZNF286A, ZER1, NLRP6, TOP3A, MYH8, UCK1, UBB, NOTCH1, SLC44A1, PRRC2B, CARD9, OR1A2, CKS2, DOLK, OR13C8, IFNA16, BHLHA9, PFAS, ZSWIM7, OR13D1, MED24, MFAP4, FGF22, NFIC, TOMM5, FBXW10B, GID4, PDE3B, ZPBP2, TUBB4B, BARX1, SPNS2, PTPDC1, FBXO10, SLC25A25, CIMIP2A, TGFBR1, TBC1D2, LCN8, WDR38, GOLGA2, IPO5, PSMD3, DPP7, MSANTD3-TMEFF1, MYOCD, TRMT10B, CFD, OR13C4, BACC1, CAVIN4, BBLN, PLD2, EXD3, MVB12B, CYSRT1, AURKB, CLDN10, TOR4A, TIPE1, ABCA7, CDRT15, TNNI2, DNAJC15, POFUT2, ZNF287, ADORA2B, IFITM2, SWI5, ECPAS, HSDL2, GATD1, SLC71A2, TTF1, NAA35, DOHH, ABCC8, CERCAM, DHRS7C, MAP2K4, CHRNA10, ATP2A3, IFITM5, TMEM80, CDHR5, PLPPR3, MAMDC2, FUBP3, YWHAE, STAP2, NLGN2, DOT1L, TVP23C-CDRT4, NUTM2G, MYO1C, FPGS, LSP1, CIMAP1A, ZNF484, PRDM12, PTDSS2, NLRP1, SURF4, OR1G1, ABO, ABCA1, DNAH9, NDEL1, MRM3, ALG2, HACD4, HCN2, LCN12, GIPC3, AMH, SLC2A8, NTNG2, OBP2B, ANO9, SOX6, MRPL23, PAEP, LCNL1, LINGO3, AIPL1, FOXE1, SLC43A2, POLR2L, IFNA21, ZNF169, CNTROB, SURF1, SLC5A10, PHYHD1, RXRA, LLGL1, SNX30, DUSP8, TMEM250, TMIGD2, PHLDA2, HES7, KLF4, AUH, SEMA4D, OR1A1, POLR2E, PTGDS, ZNF367, RGS3, PPP3R2, SLC17A6, ENDOG, SLC13A5, PBX3, PTGES2, SLC2A4, ZNF266, UQCR11, EPSTI1, HTATIP2, TNK1, C9orf153, NCLN, SPTLC1, GLOD4, CLIC3, CTNNAL1, ARRB2, BICD2, IFITM3, FOCAD, THOP1, GSDMA, CAMTA2, DIRAS2, ZNF559-ZNF177, SLC15A1, MRGPRX2, COL5A1, KRTAP5-5, TOR2A, SET, TVP23B, ATP1B2, NUP88, FXR2, RNF126, MED27, SACK1G, GRAP, SHISA6, TNFSF12, SLC52A1, SCIMP, CHAF1A, VMO1, IFNA10, CDRT15L2, ALAD, CIZ1, RAP1GAP2, MISP, ADAM10, MPND, NOL8, C9orf43, PTPN3, TUT7, PIERCE1, PTCH1, EPS8L2, EIF4A1, PLPPR1, RNASEK, MLLT3, NR4A3, MYDGF, TH, ZNF462, IFNA13, CRACR2B, RIC8A, URM1, ZNF483, OR13C2, ZNF699, ST6GALNAC4, QRFP, ADAMTSL2, DNAJC25, SAA4, TPH1, NAV2, OVCA2, PCSK4, IZUMO4, ARHGAP44, DPH1, TMEM102, TLCD2, GPX4, SH3GL1, C9orf152, COL4A1, ANKFY1, DNAJC3, LCN10, POMT1, SCO1, LAMC3, RNF222, KRTAP5-3, RAD23B, TNFSF11, RABEPK, ABITRAM, FUT7, DRC3, CFAP157, NUCB2, CD151, GNG10, SRR, SYT8, S1PR4, ZNF232, FBP2, RARA, LRSAM1, RANGRF, FLCN, NIBAN2, KLF9, LCN15, TAL2, PTAR1, TLE2, DAZAP1, EXOSC8, NELL1, TPGS1, EFNA2, LSM7, USP43, ZNF189, PIP5K1B, ECM2, ARHGAP45, FLII, FXN, NDOR1, CTSV, SOHLH1, GP1BA, ZNF177, GAS2, NOXA1, IARS1, PTPN5, PRTN3, INS-IGF2, HRAS, SLC25A22, PIK3R5, OR7G1, KDM6B, SHMT1, TVP23C, GAS7, SPATA31C2, ALG5, BTBD2, C11orf58, RPLP2, IFNA1, NAA38, RNH1, DERL2, EEIG1, ATCAY, IFNA4, CELF5, FBXW10, TMEM38B, C8G, XPA, RAX2, POLE3, CORO2A, MYBBP1A, PRXL2C, SERGEF, NR1D1, DCAF10, QSOX2, MFSD12, MIS12, SAT2, PHF23, SEMA6B, OR13C9, PGGHG, NTMT1, SLC25A35, OR13F1, TRIM14, GRAPL, PSMB6, OMD, FNBP1, DHX33, SIRT6, SAPCD2, OLFM4, ZNF556, CCDC42, KCTD11, CDKN1C, WSCD1, ADPRM, SPEM2, MPRIP, SLC27A4, RPL7A, PGAP2, FSTL3, EEF2, ZBTB43, REEP6, SMG6, TPRN, PIP5K1C, UGCG, PGM5, C2CD4C, CCDC179, ZFR2, PLPP7, PLK5, SLC6A5, SLC35G6, SVEP1, IFNA2, FAM174C, OR1D2, CLEC10A, OR13C3, STKLD1, CHD3, BSG, RPL12, ANKS6, CREB3L3, PIK3C2A, SUSD3, POLRMT, TMEM141, ACADVL, OGN, PRSS57, ULK2, PRPF4, KCNAB3, AKAP11, NAP1L4, SLC46A2, GPS2, VAMP2, SLC67A1, CHRNB1, SCGB1C1, NRARP, RILP, TIMM22, IPPK, INSC, PTBP1, HEMGN, TRPM5, EBI3, ZNF57, B4GALNT4, MYH1, ACAP1, SURF6, LRRC26, ASPN, DBH, PHPT1, TP53, MRGPRX1, TRPV1, AGTPBP1, ISCA1, LRG1, TBC1D26, NT5M, GLT6D1, ZNF624, PMP22, MED11, SPECC1, MUC5B, MINK1, GABARAP, IFITM1, HMG20B, BARHL1, SLC25A51, NTN1, TXN, DNM1, CARS1, AOPEP, MFSD6L, CTC1, LIPC, RAPGEF1, C9orf50, ASGR1, ART5, POLR2A, PTGES, SHPK, TEKT3, RPS13, RNF20, ZNF594, DNLZ, GNG7, ASPA, SAA1, BRD3, PIP5KL1, FARP1, ACTL7A, GTF3C4, APBA3, ANAPC2, SIGIRR, CD68, GAS1, ALOX15B, ALOXE3, PPP6C, LDHAL6B, ZCCHC7, DLG4, FCN1, USH1C, CENPP, KCNC1, INS, LHX3, INCA1, SGTA, GADD45B, CNN2, SLC16A13, OR3A3, FAM163B, TRPV2, MIDN, NCBP3, ADAMTS13, CIMAP1D, WIPF2, MED31, RTN4RL1, TMEFF1, NMRK2, MYO15A, TRAPPC1, ABHD17A, OLFML2A, ELP1, APC2, COL15A1, EFNB3, TMEM252, MAPKAP1, IFNA5, PRMT3, CEL, SAA2-SAA4, OR1D5, GLE1, CTSD, PEMT, CDC6, TIMM13, IGSF22, ZBTB34, EXOSC3, GARNL3, MKNK2, SAA2, SF3A2, RFXAP, TLCD3A, LOC728392, C9orf78, FBXO39, CASC3, ATP5F1D, LRRC8A, WDR5, KCNT1, CTDNEP1, STX8, R3HDM4, GJD3, TXNDC8, CDC14B, ASS1, AP3D1, PIK3R6, APBA1, PPP1R26, OSBPL5, ABL1, METTL16, SLC2A6, ODF2, COL4A2, TNFSF13, NDUFS7, SECISBP2, REXO4, JSRP1, KRTAP5-1, EHMT1
